Paper: PMC8719198
Gene lists read by software from the paper's tables and supplementary files (Rummagene). Names were converted to human gene symbols, whatever the organism studied; row order is not kept.

Column: fmolb-08-809672.nxml--id
Caption: < 0.0005, there were 17 FHRPGs significantly associated with the prognosis of HCC patients (**Table 3**)  The seventeen ferroptosis-related genes and hypoxia-related genesG6PDSLC1A5EIF2AK4SLC7A11TXNRD1STMN1MAFGENO1LDHAPPARGC1AUGP2GAPDHALDOAPPFIA4ILVBLSTC2SLC2A1
Genes (17): ALDOA EIF2AK4 ENO1 G6PD GAPDH HACL2 LDHA MAFG PPARGC1A PPFIA4 SLC1A5 SLC2A1 SLC7A11 STC2 STMN1 TXNRD1 UGP2

Column: Table1.XLSX-Sheet1-Protein
Caption: Click here for additional data file
Genes (8): EIF2AK4 HACL2 LDHA SLC2A1 STC2 STMN1 TXNRD1 UGP2
